Paper: PMC9902608
Source: Rummagene, which extracts columns of genes from supplementary tables. Genes are given as human symbols even where the study used another organism, and not in the table's order.

Column: 41398_2023_2321_MOESM3_ESM.xlsx-Suppl_table_1-Unnamed_4
Caption: Of the 588 peptide markers, **1**  Supplementary table 1
Genes (12): ASAP1, F5, FCGBP, GSN, HIF1A, PAFAH2, PDGFRB, S100A2, SEMA6C, TGFBI, TNXB, VWF
